Paper: PMC6337500
Source: Rummagene, which extracts columns of genes from supplementary tables. Genes are given as human symbols even where the study used another organism, and not in the table's order.

Column: molecules-24-00085.nxml--Unnamed_0
Caption: study, the amount of BA in sardine flesh significantly varied depending on the treatment (**Table 5**)  Biogenic amines present in Sardina pilchardus meat samples with different treatments at day 5 1OCDOPUTTYRCADSERHISSPDTRPSPM
Genes (6): ART4, BGLAP, CAD, HOXD13, TYR, TYRP1
